Paper: PMC12413627
Gene lists read by software from the paper's tables and supplementary files (Rummagene). Names were converted to human gene symbols, whatever the organism studied; row order is not kept.

Column: tnsci-2025-0381-sm2.xlsx-差异蛋白详情表_3-KO_Name
Genes (107): APOA1, RARRES2, ANKRD28, MFF, SCN2A, PNOC, CFI, ELP6, DHX32, WDSUB1, EIF2D, UXT, FOXO1, TBKBP1, METTL27, PON1, BAX, SGSH, HSPB6, CLPS, SHARPIN, HBB, C3, TGFA, S100A9, GC, THOC2, TRADD, RBPMS, VWF, PDE5A, HBE1, B3GLCT, SSPN, TF, TSPAN5, CROCC, LRSAM1, IGHMBP2, ENDOG, ITIH4, TSPAN14, CYP4F3, HYKK, SPTA1, DST, SPG21, ASB1, MRPL40, ZFAND3, DRD1, CFAP298, CNR2, FBXO4, PXN, NPR3, MED11, FGB, ELMO3, MAPKAPK3, TXNIP, FETUB, CYP11B1, AP5S1, ITGA8, RANBP1, SSR3, SERBP1, LLGL1, CLN6, CMC1, OS9, NAT8, P2RY1, EIF4E, HP, DYSF, MYO15A, CD38, HPX, PARP9, ERCC1, FGG, CALY, NHS, TRIM5, PRMT7, PEX13, G6PC1, AGXT, NAF1, ISG15, SDCBP, CD44, CCDC120, FOLR1, PTPRD, YEATS2, PTDSS1, BLNK, FGA, UNC119, SRD5A3, ATN1, INPP4A, TGS1, NDUFA3
